Paper: PMC6827221 (part 2 of 2)
Gene lists read by software from the paper's tables and supplementary files (Rummagene). Names were converted to human gene symbols, whatever the organism studied; row order is not kept.

Column: 13059_2019_1840_MOESM8_ESM.xls-eGenes80-HGNC_symbol
Caption: in each age group using linear regression models (“Materials and methods” section; Additional file **8**)  Additional file 8 Summary statistics for the eQTL analyses at each age
Genes (941): GBP3 SURF6 CHI3L2 NOD2 B3GALNT2 CNN2 IRF6 TMEM51 SHMT1 TAB1 L3HYPDH RNASEH2B LGALS9 TTC39B TRIM24 INTS10 RAD9B REEP1 ZC3H3 SLC18A1 CCDC146 MMP2 MYRIP CCDC40 KCNMA1 MAPK8 SLC13A4 APIP NECTIN2 CCDC7 SIVA1 COG6 NDUFA12 AOPEP AGA ATP1A4 AKAP10 BLTP3A PPWD1 DCLK2 ZFYVE19 MYOM2 WFIKKN1 SIDT2 DBF4B GALNT9 STX2 ING5 RPS6KL1 PNRC2 HYAL3 ECHDC3 ACSL5 DMPK WASHC2A MRPS10 BCAT1 TREML4 MANBA HLA-DQA1 USP53 PIGP ATP5IF1 ZNF283 LGALS2 C1QL3 CCDC57 DOK6 BAK1 SLFN5 MFN2 LRPAP1 THEMIS2 NOL8 FOLR3 PGAM1 SLC5A9 PF4V1 TNNT1 FMN1 MRPL54 PSMD13 CPNE1 VARS2 CRAT NDUFAF8 PIK3R4 KCNIP1 KLHDC4 SLC6A6 NFE2L3 OSCAR CCDC77 PASK CD52 ACO2 NDST1 PDXDC1 PSMB7 ACOT4 SENP6 NUDT12 RAB5A GSDMD ADORA1 SULT2B1 ULK3 BTN3A2 ACCS SACK1A FAM120B PLEC YEATS4 KHNYN WARS1 SF3B2 PRR29 WASHC1 FADS2 RAP1GAP C1orf115 ADAT1 MDGA1 DNAH17 PLCL1 CYP4V2 NTSR1 RPS26 POFUT3 NUDT2 ZNF7 NEBL EXOC3 TMEM9 ECT2L TBCE WDFY2 GSDMB RBM6 FAM228B ERP27 SUPT20H SLC12A1 PZP TAGLN C20orf96 ZSWIM7 ARPC5 ANAPC4 HLA-DQB1 GBP5 PLEKHH2 FCRL5 NBEAL2 SIRAL1 CKAP2 RPS18 FAN1 LIAT1 SAAL1 ZDHHC18 IRF5 ZNF717 FREM3 NPIPB2 SMG5 CCDC167 AMT GSDMA ARHGAP11A RECQL DDX11 MGRN1 F2RL1 EXOSC6 GRIN3B ZNF215 ADORA2B CXCL5 FBRSL1 CLEC12B ASNS WDR6 PADI4 CEACAM21 A4GALT ARHGEF7 LRRFIP2 APOBEC3B RAD51C LDLRAP1 ZNF786 ROBO3 SLC5A6 ALDH16A1 KLHL23 CDRT15 DNAJC15 PLAAT3 ETFA CMTM8 INTS1 MYO16 BTN3A1 HLA-DRB1 RPH3A MPO ARL17B NT5DC2 TMEM230 GAS6 SVBP VPS28 NADSYN1 CASQ1 PLEKHD1 PRDX6 AMDHD1 MAN2C1 TTC12 PCGF3 TBC1D16 DDX5 SCAPER MRPS7 ENGASE CLCN1 BET1 PKD2L2 IVD TMEM176B DDO ADPRH ZNF429 C1orf174 VNN1 TXNDC15 RBMS2 LIMD1 RALGAPA1 PLEKHG5 MYLK4 HEATR3 MCM8 PEX11G PIGQ VPS53 ZNF276 DNAAF5 PM20D1 STX4 CFAP44 AAMDC HEPHL1 RERE GET1 RPS6KA4 RPTOR CCS AHI1 H1-0 LRRC23 LSP1 TMEM150C DRC9 SLC22A5 RIPK1 TRAF3IP2 MMUT CCDC122 CNIH4 SNX19 PAQR6 SCD5 C3AR1 SMAD5 NCLN SCGB1A1 MTIF3 CLEC18A ZNF83 SMDT1 PPP2R3A CMBL EBPL FLVCR1 CC2D2A CELA1 STYXL1 IFT74 FASTKD1 CEP192 SNX20 ADAT2 CIB1 SLC35B4 CFD IGHMBP2 LIMK1 SEC13 SIRAL2 ARL14EP RBM44 VSTM1 VASH1 ARHGEF17 CTC1 SYNM TUBB2A MROH6 BLVRA SPG7 LBX2 UNC45B MILR1 MEFV EIF2AK4 RBL2 FCHO1 HTATIP2 PSD4 GATM UVSSA NBPF3 NUP85 PAM BBS2 CCDC134 CEACAM3 MT2A NOL6 RRP12 ABCC4 LINS1 STMN3 DAB1 TAPBPL DIP2A OR13A1 TIMM10 GSTM2 WNT11 ALDH8A1 IQCB1 SLC67A1 LONP1 ENO4 FIGNL1 RPA2 ZP3 FAM177B RCBTB1 VIT DGKQ SLC71A2 KRABD5 FBLN5 PARP10 NUP107 ANKRD34B ENTPD7 IFT88 JUP LOXHD1 SLC44A5 DDX59 HPCAL4 VPS13C GMIP ZNF718 ANTXR2 C6orf62 GSN CPSF1 PDZD8 GLIPR1L2 CBLN3 GINM1 HDLBP PPP1R16A TUFM TTC3 ORMDL3 SYT9 SLC20A1 MRPL18 HMGN4 ATG10 ZNF502 RAB11FIP4 VPS11 GPR137B CDC7 DHX34 BRD7 MASTL DNAAF11 HLA-C FCN1 PRUNE2 OSER1 TMTC1 YIPF5 ATOH8 DRAM2 CLHC1 TOMM7 NCAPD3 QDPR SPIRE2 IMP4 TRAF3 RBPMS2 FKRP COG5 ABTB3 ZNF589 FOXRED2 ADAMTS6 AFAP1 CCSER2 C1GALT1 ACO1 SMUG1 GRM2 FLYWCH1 ABCA7 LSG1 TRIM66 ATP6V1E2 SCRN2 S100B OLFM1 GLMP ALKBH1 POLR1D HLA-DRB5 ACTMAP AFF4 PTPA TOM1 ARL17A ABCF2 LRGUK BIN1 CTSW ZSCAN26 UCP2 B3GALT6 TMEM121 EFCAB13 PCYOX1L SYCP2L CPLX2 ZNF44 PITPNA TYW2 ZNF304 PRKD3 CDK5R1 FAM3B MXRA7 HOXB2 SPSB2 SCFD1 SLC23A3 LMTK1 FHL3 SAMD12 KLHL5 GNPDA2 IRAK1BP1 SLC26A5 LRRIQ3 IMMT ERAP1 IGFLR1 PGF RGPD8 GGCX TDRKH CFL2 ZNG1B ALDOB HDDC2 GRIK4 MYCBPAP ALDH9A1 MPHOSPH6 RPL9 METTL27 PSTPIP1 CRHR2 ZNF600 MED22 UBE2D1 CCZ1B MED15 PRMT6 HLA-DOB ITGB3BP SULT1A2 CENPK MAPK3 MED28 LRRC7 AOAH FN3K ZNF320 ARPC2 SMIM1 UBXN2A WDR88 SUOX PYGB AGAP6 ITCH TMEM144 PPIL3 TBC1D2 CCDC82 STOX1 CWF19L1 LRRC46 RSU1 SFXN4 ANGEL2 SPATA20 PDE8B TPM2 NOM1 VXN DGCR6 DCTN5 MRPL39 COPG2 NT5C3B UNC5B SMTNL1 LGALS9B SH3YL1 PCBP3 FBXO3 FBXW8 SMARCE1 SLC22A4 WDR18 GNMT ROGDI POR ZNF100 UTP25 HADHB ATP23 TNFAIP6 FAM194C ZNF391 MYH11 PPA1 DAGLB TMEM150B MFGE8 P2RX4 RIN1 POLI GNPAT DCXR TTC19 TSPAN3 GALC ETV7 ITGB7 DLG5 NDUFAF5 SPEG CDA XCL1 ARRDC2 RPL8 TAF1B ZBTB1 NSFL1C ITIH3 URB1 NT5DC3 L3MBTL3 LCLAT1 RNF182 METTL2B ZNF254 APTX LRRC57 MAST4 PRMT2 NCAPG2 DRG2 XKR9 SRP72 ARL16 DPY19L2 INO80E SPATC1L CRB2 ANAPC13 GDPD5 INPP1 PARD3B COL26A1 OSCP1 INF2 ALS2 DENND10 B4GALNT3 SETD9 PI4KA ODAPH RNF114 HEBP2 TMEM129 ANKRD26 PGM5 H2BC5 GUCY2C UBE2Z CEP104 KNSTRN MAPK8IP1 FAM117B ELP2 LIMK2 GCNT2 CWF19L2 FBN2 RCCD1 ZNF561 SLC1A3 NAAA TNNT3 EFHB TMC4 ELMO3 IQGAP1 AKIP1 HSD17B13 SLC5A11 MPPE1 FEZ2 VIPAS39 EXTL2 UPB1 SERAC1 SIGLEC12 INTS5 ABCD3 PEAK1 MAPDA PGGHG ST6GALNAC2 LYNX1 CUBN ADK PARP8 MAP3K10 PLPP2 SERPINF2 TYMS MED16 KIF16B POC5 MS4A14 GPD1L HTR6 DSP TMEM220 ECM1 MAP3K3 HLA-DMA NLN UPK3A NDUFS5 TRIM26 LYSMD4 PPFIA4 SLC68A1 CTSF RPS9 MARCO HLA-DQA2 GAA ZNG1A SPTBN5 NFXL1 CDK10 UPF3A RNPEP SPAG7 NLRP2 ADISSP DDX31 C5orf58 TPRA1 RSPH10B2 XRCC3 PTTG1IP TMTC4 OSGEP CENPP HELLS RBM43 LAMC1 CYB5A MCC ARPIN-AP3S2 COL5A3 CCSAP POLM AFG2B TAF1C FCRL3 SKP1 P2RX1 CD151 ITIH2 CBX6 CCT8 COLGALT2 PRKD2 PPIE MAP3K21 ASNSD1 CLEC4F GRK4 CAPN15 CASP8 KCNK17 HACD4 ARHGAP33 CCM2 NOP10 ZNF24 NAPRT ZNF143 LIG3 CGGBP1 TACSTD2 CTSK TMEM63B SLC36A1 NAPG NCAPD2 ERCC3 NSA2 NPHP3 APOLD1 TMEM50A SLC12A7 GYPE TVP23B ZNF266 AP1M1 TC2N POLR1B CSGALNACT2 LONP2 TMEM273 LTB4R SIRPB2 NSUN4 DZIP3 ZFP90 CCZ1 ZNHIT6 TUBB6 PADI2 EXT2 MAP3K11 CLEC12A PKIA MTMR3 BEGAIN GPRC5C CYP2B6 DPP9 VWDE TMEM176A CEP63 WDR97 IFT38 UGT2B28 LPAR1 NPIPA5 BDH2 PDZK1IP1 PDC SEC14L5 CABP1 NDUFA10 H3-5 DISC1 MEI1 GPR180 NRG1 ZNF79 NMRK1 GGTA1 ORM1 GCC2 BTNL9 NEK6 CCHCR1 SLC18B1 FAHD1 NAGK DCAF4 NOC3L TBCK ENC1 PIGN GRHPR ACP6 CHN2 NARF ABHD11 ECHDC2 LPIN1 FARP1 CHCHD2 METTL26 PGAP6 YWHAZ IQCN ANKRD28 C5 PPM1M CAST GSTM4 CRIM1 REELD1 C1QTNF4 NTPCR AASS PDCD6IP SIAH1 ZDHHC21 PRR4 ABCC5 RUFY1 PPP5C CYBC1 SLC35F3 MSH2 TAMM41 TBKBP1 TMEM266 NSUN2 MRPL21 TSNARE1 PTPRN ARMC3 ULK4 POGLUT3 PRPSAP1 ANXA11 PROZ PLA2G4C SYNE3 SLC8B1 MLH3 MANEA ARIH2 AKR1C1 PSEN1 HLA-DQB2 NCKIPSD PMS1 ASPSCR1 HDHD5 SRSF10 IL12RB1 CEP78 ANKRD42 SAXO2 NXPE3 SGCE IFT27 ANPEP ATG4B HSF2 CLN8 KHK CRYZ WDR90 PARP14 SKIC2 SHTN1 CLCN7 CLDN15 OIP5 RPSA LSM7 KRT72 MAP6D1 LRRC32 CPA5 MYH7B NPHP4 PXK GPC5 ENPP4 SLC25A13 SCGB3A1 XRRA1 MYBPC3 NIPAL2 ESR2 ANKH TP53I11 KLKB1 LY6G5C RFC4 INPP5B GSTA1 CDC16 SPDL1 TBC1D9B MRE11 SRA1 MICB ALG1L2 CISD1 BMERB1 RAB6A PEX6 DRICH1 SPRYD4 FOXN2 ARFIP1 VPS9D1 FDFT1 GCAT PDE5A

Column: 13059_2019_1840_MOESM6_ESM.xls-Sheet1-EnsemblID; 13059_2019_1840_MOESM6_ESM.xls-Sheet1-HGNCID
Caption: two large cross-sectional studies of aging in human PBMCs (CHARGE [11]) and whole blood (SardiNIA[3**6**)  Additional file 6 Genes differentially expressed by age in pIVUS that are known aging- and longevity-related genes from the human aging genomic resources (HAGR) genAge and longevityMap databases
Genes (12): SCAMP2 UBASH3B IQCN UBASH3A CNOT9 NEGR1 NFATC3 LRRC47 MAP2K5 ABO DPEP3 MGMT

Column: 13059_2019_1840_MOESM5_ESM.xls-HAGR_SupFiles-symbol
Caption: in human PBMCs (CHARGE [11]) and whole blood (SardiNIA[36]). We estimated that 76% and **5**  Additional file 5 Genes differentially expressed by age in pIVUS, cHARGE, and Sardinia
Genes (37): PRKCD XRCC5 NDUFS1 CREB1 RAD51 PARVG TP53 HMGB2 SGK1 TLR4 CHST11 XPA PTGS2 FOXO1 PML IL7R RELA METTL1 IGF2 EGR1 IRS2 ERCC6 LAMTOR2 CAMK4 CSF1R MEFV TP63 TNF BTG3 IL7 EEF2 EIF4E3 BTBD19 EIF4E ATF2 CDC42 LYN

Column: 13059_2019_1840_MOESM9_ESM.xls-GeneLevel-Gene
Caption: in alternative splicing with age and discovered 503 clusters of alternatively excised introns from 2**9**  Additional file 9 Cluster- and gene-level summary statistics for differential splicing by age analysis
Genes (264): GCH1 MIGA1 PTGER4 CCL3 NUP50 TNFSF10 FRA10AC1 YDJC ORC4 PAPOLG CNOT4 PLCB2 SAMHD1 SFPQ SRSF7 TRAF3IP3 PLSCR1 PTK2B CUL4A ITPRID2 FBXW7 PTPN4 PICALM KIFBP WDR77 CLDND1 NDUFV3 COX18 CRBN TMC6 DEDD2 IRAK4 SLC25A19 MBNL2 PCF11 TUG1 SKP2 IRF2BP2 STX11 CREBZF MRPL32 VPS13A FMR1 PEX11B SF3B1 EDEM1 TANGO2 RIPOR2 PIP5K1B RCN3 SIRPB2 ADAMTSL4 PSMC6 NCK2 LIMS1 DENND2D PIK3CG KIAA0319L MBD4 UHRF2 CASP8 COG3 TSC22D2 MTRFR HS1BP3 JADE2 CCNG1 HES4 BCL11A ETNK1 SRSF6 CD1D POLD4 BNIP3L FNDC3A SRSF1 FBXL12 RAB21 TRA2B PNPLA8 DHX36 CERT1 PDE1B TXNL4B BCLAF1 BRWD1 LUC7L3 RASSF4 MX2 MTERF1 UBP1 DDX39A TLR4 RSRC2 HDAC8 N4BP1 IL15 MAP3K8 UTRN TMEM43 HSD17B7 S100PBP SLC25A36 PCSK7 CLK4 CLEC12A CAPN10 PPP1R12A RERE RC3H1 RBM48 TMX3 CLEC7A PLK3 TLK2 IDS FRG1 SLC38A2 SETD5 CREB1 RBM39 SPART EIF4H ZNF710 TIAL1 KIAA0232 ANKZF1 TRIP11 FNBP4 ST3GAL1 ODR4 RSRP1 MTURN CDC42SE2 ZCCHC10 XAF1 HMGB1 SAR1A MGME1 GORAB EPC1 RPP30 SLC11A2 ABI1 SECISBP2 SCRN2 MTMR3 MTERF3 FGFR1OP2 MSANTD2 PHIP CHCHD7 FBXO38 CARD8 SLC16A7 ARHGEF2 ATF2 CEP192 LARP1 PPP4R3B HADH RBM25 SOS1 SPG7 TRMO SAP30L BAG6 FBXO8 TUT7 ZDHHC7 EPB41 KLHL2 CA5B ZFAND2A DDX60L RAB10 MTIF3 BAZ2B CARS2 PSPC1 NLRP1 NR2C2AP OGA ZNF212 WSB1 TRMT10B SETX PHYKPL PTPRJ PNISR MSI2 HMGCR GGNBP2 THYN1 SAT2 THEM4 MED17 CPEB2 XPO6 IKZF1 ZNF317 TAF11 BRPF1 PARP2 SCYL3 HCFC1 CIRBP ZMYM2 KRCC1 SLMAP SUPT20H YJU2B PPIL4 SLC46A2 RREB1 CD300LF DICER1 ARAP3 MTRF1 CDK10 PPP4R3A CBX4 RIPK3 FUBP1 SMPDL3A ITGAX PSTPIP2 POLB PPM1B HEXD INSIG1 ATG16L2 TRAF5 NUP42 CAPRIN2 TP53 TNFSF8 TBC1D22B DOK1 TARDBP ZNF675 CLK1 MTRES1 WASHC3 ABCD3 TARS2 SRRM1 SCAF11 APPBP2 AKAP8L SUGP2 SEC24C SERTAD2 RABGGTB MYLIP M6PR NEU1 AGER MTRR KYNU MNAT1 PER1 ACYP1 CNOT1

Column: 13059_2019_1840_MOESM4_ESM.xls-SharedDEgenes-HGNC_Symbol
Caption: which gene expression levels in whole blood modulate disease risk (Additional files 1 and **4**)  Additional file 4 Summary of co-localization results of gWAS traits and gTEx whole-blood eQTL summary statistics for dE genes
Genes (47): ICOS RORC CD63 CCR7 RRP1B TRAF5 LDLRAP1 PLEKHF1 CAMK4 TRIM21 ABHD3 C3AR1 KLF10 HVCN1 TESPA1 AKTIP UBASH3A PASK SEPTIN6 GEMIN4 FOXO1 LEF1 GPR68 CX3CR1 NOSIP STX11 HMGB2 OSBPL5 LY9 TCF7 PPP2R5C TRIB2 ATF7IP2 APOBEC3G IL7R PTPN7 SIRPG EEIG1 RASSF4 SH2D1B RPL22 FASLG METTL1 PAQR8 KCNG1 LILRB1 NT5E

Column: 13059_2019_1840_MOESM11_ESM.xls-Age70-Associated_gene
Caption: 509 introns at age 80 (1.4% of tested introns, FDR ≤ 5%, Additional file **11**)  Additional file 11 Summary statistics for the sQTL analyses at each age
Genes (205): LGALS9 SLC67A1 ZNF254 DHRS1 RMDN1 TMEM156 ULK3 MRPL11 ZNF880 ZNF85 TMEM263 ANTKMT TOR1AIP1 NUDT2 HEATR6 AHCTF1 TP53I13 CPSF4 DMAC2 TNK2 ETV6 PPP3CC RNH1 GBP3 CEP20 FARSB MGRN1 HACD4 PARP2 SFT2D1 PPIL3 XRCC4 GSTM1 LILRA3 EFCAB13 PPIE ST7L GSTT1 ARFGAP3 WDR27 ZNF419 ZFYVE19 USP36 KHNYN ATXN2L BTN2A1 ZNF589 FN3KRP LENG8 ZNF266 RER1 WASHC3 ZC3H3 PIGQ SERPINA1 FCRLA ERAP2 CFAP44 CGGBP1 ENGASE PYROXD1 LILRB2 PLBD1 FNTB SYNRG TTC12 EXOSC9 APIP SIRPA PPIG C1QTNF6 CCHCR1 NCR3 BST1 CCDC57 TAF1C LDLRAP1 TBCK STYXL1 TBC1D31 XPNPEP3 IQCB1 ARL6IP4 MUTYH POMZP3 MYO15B BTN3A1 SAMD9L MUC1 DDX60L NAAA SPG7 YWHAH AP3S2 ALDH3A2 FIGNL1 LCMT1 ZBP1 LTBP1 SFI1 ZSCAN21 PARP14 ARMC2 WIPI1 SH3YL1 SAT2 PARP15 IPO4 SNX27 NCALD RUFY1 SERGEF RBM23 ENTPD6 PRKCD NIPAL2 CAST MTHFR TAPBPL NMRAL1 TMEM216 DAGLB FANCA PLB1 NAP1L4 CCDC66 TMEM177 HAPLN3 FIRRM DDX11 DRAM2 ADCY3 ALG8 CLEC12A CFAP410 DTWD1 CSGALNACT1 MMAB SMCO4 HLA-DRB5 ABO PRMT7 NTPCR SIRPB1 RNF144B MIMS2 MAN2C1 USP48 SNX19 ACP1 RAP1GAP NCF2 RNF8 THEM4 CD300C MANBA NEK3 DGLUCY INPP5B HPCAL1 SCGB1C1 NDUFAF8 NOD1 ST3GAL1 STING1 NADSYN1 ACCS FLYWCH1 FAM153A DLG1 ASGR2 CD33 ARIH2 MMD CFLAR FRMD4B LPCAT2 POLR1H OAS1 TAMM41 MPPE1 ADCY7 OXNAD1 VPS4B ITGB2 ZSWIM7 CEACAM21 KANSL1 STX2 MICA CD44 HSPBAP1 NDUFS5 ING5 RBIS DIDO1 PARK7 PRPF18 TNFAIP2 CLEC12B RBM19 SIRPG DPH3 CD46 ODF2L

Column: 13059_2019_1840_MOESM11_ESM.xls-Age80-Associated_gene
Caption: 509 introns at age 80 (1.4% of tested introns, FDR ≤ 5%, Additional file **11**)  Additional file 11 Summary statistics for the sQTL analyses at each age
Genes (188): CASP8 IPO4 ENGASE SIRAL2 FIRRM NAAA SIRPG EXOSC9 ADCY7 ASGR2 TBC1D31 CGGBP1 CD300C CD33 SFT2D1 MYCBP2 RBM23 AP3S2 ZBTB1 ANO9 IQCB1 LILRB2 DGLUCY HLA-F FAM153A TAF1C ZNF880 INPP5B ZNF600 KANSL1 ING5 TMEM216 ACP1 SNX19 SLC25A26 ST3GAL1 ZNF254 CAST MIS18BP1 PRKCD KANSL2 MYEF2 XRCC4 SIRPA NOD1 ZNG1A NEK3 NUDT2 NADSYN1 WDR27 GSTM1 SLC67A1 LCMT1 THAP3 MRPS9 USP36 PADI4 LENG8 GBP3 NCALD WDPCP FN3KRP HACD4 PARP15 NDUFAF8 RNH1 MDGA1 RER1 CFAP44 STX2 BTN3A1 TTC19 ADGRE2 FRMD4B LILRA3 PPIE DIDO1 MICA MMAB DRAM2 MAN2C1 ARMC2 PLB1 STING1 HAPLN3 PLXNB2 SAT2 ITGB2 RMDN1 SFI1 HSPBAP1 ALG8 APIP DDX11 ULK3 MUTYH TAPBPL TP53I13 POMZP3 FNTB BTN2A1 LGALS9 WIPI1 ZSWIM7 CFAP410 RUFY1 CD44 PCGF3 ST7L YWHAH PAM ATXN2L AHCTF1 ETV6 CEP63 NAP1L4 ERAP2 ACCS EFCAB13 CLEC12A TAMM41 MPPE1 MRPL11 DAGLB PIGQ ANKRD9 HLA-DRB5 HADHB ZNF419 CEACAM21 ZFYVE19 CFLAR PYROXD1 HLA-DQA1 KHNYN NIPAL2 XPNPEP3 POLR1H SH3YL1 FCRLA SLC24A4 DPH3 TOR1AIP1 ZNF85 TMEM156 TCOF1 CD46 SPG7 CSGALNACT1 ARFGAP3 CALML4 ZNF589 NDUFS5 FCGR2A IFI44L DDX60L DHRS4L2 FTCDNL1 CCDC57 ALDH3A2 PARP2 ZNF266 NCR3 ZBTB7B LDLRAP1 PARK7 PRMT7 CCDC163 NTPCR NUDT14 RNF144B DMAC2 SULT1A2 UVSSA CCDC66 SYNRG ABO THEM4 MYO15B TNFAIP2 ODF2L PUS1 ELP2 FANCA PPIL3 ARL6IP4 OAS1 RAP1GAP
